Paper: PMC6196648
Gene lists read by software from the paper's tables and supplementary files (Rummagene). Names were converted to human gene symbols, whatever the organism studied; row order is not kept.

Column: ddy280.nxml--Unnamed_0
Genes (5): HLA-DRB3 HLA-DRB1 HLA-DQA1 HLA-DQB1 HLA-B
